Paper: PMC9270168
Source: Rummagene, which extracts columns of genes from supplementary tables. Genes are given as human symbols even where the study used another organism, and not in the table's order.

Column: 5794055.f1.docx-3-Gene
Caption: Table S1: functional consequences of SNPs on genes. Table S2: summary statistics for significant genes (P < 2.60E − 6) identified in the gene-based. Table S3: results of the gene-set analyses. Table S4: the top ten probes were identified in the SMR analysis for 5 eQTL summary data. Table S5: phenotypes associated with top eQTLs derived from TWAS. Figure S1: Manhattan plot and quantile-quantile plot of the genome-wide P values in the GWAS analysis. Figure S2: functional consequences of SNPs on genes. Figure S3: regional plots for associations in the regions surrounding the rs6983267, rs58658771, and rs6507874 in the GWAS analysis. Figure S4: gene-based genome-wide analysis for CRC by MAGMA to each locus in the GWAS analysis. Figure S5: conditional transcriptome-wide association study analysis for loci showing statistically significant associations with multiple genes. Figure S6: schematic diagram of the summary data-based Mendelian randomization model. Figure S7: prioritizing genes at the COLCA2 locus for CRC  Click here for additional data file
Genes (32): AGAP9, ARHGAP9, ARMC10, ATP8B3, BAMBI, BIRC3, CCM2, CD37, CDC42, COL23A1, DBF4B, DEGS1, DKKL1, DPEP3, DUT, KLHL27, LRP1, MATN3, MUTYH, OPN3, PNKD, POU2AF2, POU2AF3, PROC, PRPF19, SFMBT1, SLC12A1, SLC6A16, TEAD2, TESK2, THAP1, TMEM109
